Paper: PMC12446975
Gene lists read by software from the paper's tables and supplementary files (Rummagene). Names were converted to human gene symbols, whatever the organism studied; row order is not kept.

Column: mmc4.xlsx-Sheet1-Supplementary_table_S2_Differential_expression_analysis_of_T-HEp3_NTC_and_NRP2KO_cells
Genes (629): INTU DLL1 RHOJ HPSE2 ITK ELFN2 GPD2 MSI1 PLXND1 BCO1 PSORS1C1 CLCN4 TMTC1 FXYD7 MAP7D2 H2AC13 ASB9 APOBEC3H TSPAN7 CYP27C1 UNC13A TXLNB TBC1D3E DAZ4 SEMA3B PTPN20 TRPM3 SLFN12L COL18A1 TRPC4 CACNA1A GBX2 FBLN1 IFI44L KLF14 KRT79 THBS1 GPR68 CGB7 ADGRD1 RGMB C3AR1 FMN2 ARRB1 VN1R1 OLFML2B SCG2 KRTAP2-3 DYNLRB2 ITGA10 SYT17 IL4R MYOM3 PLXNA3 PCDHGC5 PLAC8 SLC2A5 ESM1 KRT38 LRRN4CL CCDC198 NHS DENND11 AMIGO2 JUP ESRP1 DNAI7 PPEF1 SERPINA1 NHLRC4 LDHD CTSO ERV3-1 PLEKHG4B SPDYE13 CACNG8 TNFSF8 MORN3 CAPN3 RPS6KA2 CSMD3 FBXW10B ARHGEF10L SLC26A1 NFIB PLEKHG4 CAMK1D NRP2 CACNA2D1 ESPNL DCN CSGALNACT1 FAP GALNT3 MMP8 DHRS3 PDGFRB TENT5B SLAMF7 MAN1C1 CTAG1B SPATA12 KBTBD8 TENM4 CTNNA3 CYB561 COL4A6 ZSCAN31 EPHA5 MAML3 KCNN2 SORBS2 PLAAT4 GIP LCN2 ADAMTS12 CREB3L1 LRP1B NDST3 PIK3C2B CST7 COL1A1 PTPRZ1 MMP1 PROM2 H2AC6 NUPR1 TAS1R1 H3C6 MMP19 ANGPT1 MYLIP IGFALS PDLIM1 TLR5 H3C10 PRR36 KCNK2 AMPD3 TAP1 NFE2 MT1G FSTL4 XCR1 SUN3 PTCHD4 WNT7B ZG16B COL16A1 AHRR TM4SF19 FGFR3 KRT34 ABHD4 TNS3 KCNIP3 APOL3 PPARGC1A RASSF5 CXXC5 ORC6 CYGB PIK3IP1 SCN3A CDH16 LRRC69 HSPA1A GRM1 CPE PSG2 EPCAM MGLL ABCA4 AQP2 CFAP206 PRRT2 DEPP1 VASN PADI2 CIMAP1C PSD2 KLRC2 ABCC3 TAGLN3 TCF7 ACTBL2 RDH12 ABCA12 PDGFRA PPARG FBXO32 CD163L1 INHBE TLR3 MDFI F11R NTN4 MED12L FOLR3 TMEM229B UCN2 FBXO2 ACSS1 GPAM GBP2 SHOC1 ANKRD30B NFAM1 SULT2B1 SCNN1A PIWIL2 FABP4 DHDH KRABD5 SPRY1 NPAS3 C5AR1 C1orf162 WNT10B DDIT4 TAPBPL TMEM200B KRT86 AKR1B10 SPDYE21 MYOZ1 OAS2 TRPC5 NCALD HLA-B GPNMB NUTM2A TEX36 ADGRG1 TGM5 FAM90A1 GNAZ SOCS2 JPH4 NEBL KCNU1 CYP2W1 LEMD1 TVP23C-CDRT4 AQP1 SYT16 GRIN2A KRT7 TSPAN19 RGS4 CYTIP PLEKHA7 KLHL41 CFI CDC42EP5 IL1RN S100A2 PDE4B ARMH1 PSG6 SLC7A2 EML1 CCL3L3 TGFB2 RGS9 ZNF843 TMEM240 IL17RD LRRC66 MYLK4 FAM111B TTLL6 SLC7A8 PTPRJ KMO MSTN TNFRSF19 SCN5A B3GALT4 CYTH4 DUOX2 PLXDC2 FCGRT S100Z NXF3 RAB9B STXBP6 COL24A1 SLC1A2 DNAH2 PLAT ZFPM2 KIF25 TSPAN1 MYEF2 MYPN AIF1L SIPA1L2 TDRD7 SEL1L3 PSG7 TMEM119 CACNA1I PI16 TLR4 TKTL1 BMF EVA1B TRIM47 ATP12A ARMC12 COL17A1 TCN2 ZNF404 UNC80 AK4 SRGAP3 FOXO6 GAREM2 F2RL2 ETV1 LDLRAD2 GPR15 EDA ABCA3 IL2RB ANKRD62 PAK6 ITGA11 ACP5 TTYH1 MANSC1 ADAMTS17 CHODL TNFAIP2 PLXDC1 PEX39 COXFA4L3 IL32 DENND1C TBX4 SAMD11 SLC12A8 IL4I1 CCN3 CD22 LZTFL1 TMEM59L SERPINB1 HAS2 CDC20B GPR179 LMO7 EGF MPDZ MDH1B SYNPO GREM1 MMP9 GNAT2 GALNT15 SCGB2B2 TDO2 TGFBI NEURL3 FLG SNAI3 MGAM LIPH TMT1B MXD4 TRIM6 FAM131B CLEC18B CHRM1 PAPPA OMG KIF6 RNF152 COL6A3 LIMCH1 TMEM86A SH2D3C PCDHB12 GRAP2 GDF15 COL25A1 CCN5 LEF1 MCC FAM153A ANKFN1 ATP8A1 TMEM255A HAS1 KYNU PCBP3 PEAR1 APOBR RYR3 CCDC88B HOGA1 PRICKLE1 PADI3 TMEM37 KCNN3 ST18 ABCA5 STX11 NLRP6 MX2 FAAH SAMSN1 LPAR4 PSG11 JAKMIP2 S1PR4 CSDC2 SLC34A3 GASK1B ANKRD55 AOX1 DYNLT2B GBP5 TMEM190 SARDH ROR2 NXN CRHBP RCAN2 KLHDC7B FANK1 PDE4A UNC13D LRIG1 PRDM1 MC1R PCDH17 MISP ETNK2 MAPK13 EBF1 SBK2 MILR1 MYLK CDH26 GPR17 ABCA10 CPA4 HSD17B8 KCND1 PCDH15 ASB2 FOS CSF1R HHIPL2 ANKRD45 RNF207 CGNL1 IL13RA2 S100A4 PCDHGA3 DHX58 LONRF3 PLEKHG3 GATA2 BEGAIN APOL1 SBK3 H2BC5 VAV3 GOLGA8J ADAP2 CFAP20DC TNFRSF14 STOX2 GPR87 ATP6V0D2 NPAS1 HMGCS1 ACP7 MEI1 SSC5D ZNF391 C3 TSKS QPRT GPT PLXNA2 ZNF519 DAZ1 H2BC8 MTFR2 ZNF117 OPCML SMPX MFAP2 IQCN SYTL5 ANKK1 CA7 GNG2 VAV1 ARHGEF25 KRT81 MGMT KCP CXADR SCIN NAALADL1 LRFN5 ZNF488 RSPO4 PERM1 HOXD12 MAMDC2 TENT5C BFSP1 SLITRK6 ITGAM MAP3K15 KCNQ3 PMEPA1 OASL EBI3 SYT14 RFPL2 ADAP1 SPTLC3 DIO2 KRT13 TEX19 EPHA3 ACACB PDE3A INHBA GJB7 KRT80 SHROOM2 EFNA1 BEND7 PATE2 ENTPD8 ACOXL NLRP10 KIF26B NREP CHST14 NR2E3 DLL3 SPTB PKP2 ZSCAN16 CFB P2RX6 RTL1 VWA7 GPR55 EDIL3 NMNAT2 BMERB1 IL6 ITIH4 CELSR1 LDB3 ZNF302 DLEU7 RIPK4 P2RY6 SPOCD1 CCDC149 BST2 DAZ3 NID1 FYB1 IGSF3 CDH20 TGFB3 COL5A1 H4C8 GPC6 LITAF DTX4 ZC3H12D ESRRB LFNG KLHL4 P3H2 LYPD6B AKR1C3 KRT16 RASEF SEC14L5 SLC16A3 C1R CPA3 ABI3BP BMPER SYCE2 BCAS1 ANXA10 CSF1 VWA5B1 MORN5 SLC1A3 BHLHE41 SH3RF2 FUCA1 RAMP1 COL8A2 ENAH SCG5 DAZ2 TAT CNBD2 C1S CFH RAB7B ABCD2 PTGES HSPG2 TJP3 DBP ECI2 PATJ KANK1 THSD8 NBL1 TNFRSF9

Column: mmc4.xlsx-Sheet1-Unnamed_5; mmc4.xlsx-Sheet1-Unnamed_6
Genes (629): LOC400499 PSORS1C1 FSTL4 LDLRAD2 PCDHGA3 HOXD12 LRFN5 MGMT PLAC8 IL13RA2 NUTM2A TTLL6 CNBD2 EGF MANSC1 DCN ESPNL LITAF NLRP6 CDC42EP5 SBK3 ANKRD55 GALNT3 SHOC1 ANKK1 TJP3 DBP LRP1B JUP GPR179 TXLNB ADAMTS17 GDF15 BHLHE41 CDH26 ARHGEF25 HPSE2 STXBP6 TMEM37 CTSO CYP2W1 PDE4B NID1 MCC MMP1 KCNU1 TAP1 FXYD7 AIF1L ANKRD45 RGMB PCDH15 COL17A1 SPDYE13 CSF1R KRT7 LFNG AKR1B10 TMT1B SMPX CA7 TDRD7 TGM5 FOXO6 ASB9 HAS1 VWA5B1 TLR3 PLXDC2 LMO7 KCND1 ADGRG1 ITK MGAM RIPK4 ECI2 FLG ABCA3 ABCD2 ESRP1 RASSF5 MMP9 COL25A1 UNC13D RCAN2 NPAS1 PAPPA CACNA2D1 TMEM229B SPRY1 DNAH2 COL8A2 ELFN2 ROR2 CDH20 SNAI3 MT1G H2AC13 THBS1 KCNIP3 ATP6V0D2 GNAZ MYEF2 LEF1 IL4I1 IGFALS CHRM1 DEPP1 DHX58 TSPAN19 PSG11 PIWIL2 FAAH MXD4 DHRS3 TAPBPL GNG2 SYTL5 LEMD1 MDH1B C3 UCN2 SBK2 ABHD4 ITGAM KCP AQP2 CGB7 NFIB S1PR4 MEI1 CGNL1 KRTAP2-3 ARHGEF10L IQCN DDIT4 FAM90A1 TGFB2 MAP3K15 FBXO2 FAP NHLRC4 TMEM119 GPD2 PEX39 MYPN TRPM3 ACACB S100A4 SCN3A FABP4 CIMAP1C GPC6 FCGRT ITGA11 NHS P2RX6 ZC3H12D TENM4 PRDM1 NXF3 ADAP1 BST2 PTPRJ KCNK2 ANKFN1 CFI KBTBD8 PATJ OAS2 EPHA5 SLC12A8 ADAP2 CCDC88B IFI44L ATP12A SLC1A2 COL16A1 H3C6 TM4SF19 MSTN ACSS1 THSD8 PDE3A JPH4 SCIN CTNNA3 MAML3 ESRRB CHST14 ACP7 LRIG1 HSPG2 PSG2 CYGB KIF25 S100A2 CSGALNACT1 HLA-B KRT13 ORC6 MGLL VAV1 HHIPL2 DENND11 KRT81 GASK1B SERPINB1 FMN2 AMIGO2 DAZ2 PI16 FOS PLEKHG4B KCNN3 MFAP2 ABCA10 SLC2A5 DAZ1 ANXA10 GBP2 SCG5 CST7 RNF207 ETV1 C1orf162 ZNF519 SYT17 ZSCAN16 CD163L1 ZNF302 DTX4 S100Z DYNLRB2 GRAP2 CTAG1B SOCS2 PLXNA2 VASN LYPD6B TAS1R1 NEBL GRM1 KRT38 CSF1 ANKRD62 STX11 SULT2B1 COXFA4L3 B3GALT4 DYNLT2B STOX2 CACNA1I CFH MAMDC2 ABCC3 IL2RB MX2 CFAP206 IL4R TEX19 ITIH4 RTL1 RFPL2 WNT7B GBX2 SEMA3B MYLK4 HOGA1 SYT16 SLAMF7 KRT86 HAS2 GPR87 C1R SRGAP3 F2RL2 PRICKLE1 PLEKHG3 KLHL4 ZSCAN31 SHROOM2 GPR55 TSPAN1 SLC7A8 F11R CYTH4 FAM111B TENT5C PTPRZ1 ITGA10 KIF6 NFE2 PPEF1 SCGB2B2 ZNF488 TAT SUN3 KMO CPE SEC14L5 ESM1 INHBE OLFML2B IL3RA EBF1 TMEM190 GPAM LDB3 BCAS1 ZNF843 SH3RF2 GBP5 TRIM6 GPR17 LIPH TCF7 CCL3L3 TNFRSF19 PRRT2 RASEF ETNK2 SLC26A1 MPDZ SLITRK6 LRRC69 RHOJ PERM1 DIO2 GPNMB TMEM255A C5AR1 FANK1 LONRF3 TMEM86A PCDHGC5 ST18 FBXO32 FAM131B TTYH1 EVA1B PKP2 MDFI KYNU WNT10B TGFBI LPAR4 PPARG CDH16 IGSF3 TRIM47 ABCA5 GPR68 NPAS3 AQP1 CYP27C1 CCN3 CAMK1D GALNT15 FUCA1 MYOZ1 DENND1C RAB9B TGFB3 INHBA TCN2 RNF152 PCDHB12 COL18A1 TLR4 OASL FOLR3 EFNA1 FBXW10B MAP7D2 AOX1 RAB7B PPARGC1A PLEKHA7 PATE2 COL5A1 IL1RN CSMD3 TRPC5 ACTBL2 ERV3-1 SCG2 RDH12 KCNN2 MSI1 PDLIM1 RSPO4 P2RY6 CXXC5 MMP8 ENAH C1S NUPR1 DHDH APOL3 NXN PDGFRB KCNQ3 CACNA1A ABCA4 PLXNA3 CCN5 SYNPO SLC16A3 NMNAT2 SCN5A CYTIP LIMCH1 PEAR1 HSPA1A DAZ3 GOLGA8J PDE4A PSD2 TSKS ARRB1 CPA3 DLL3 NCALD CD22 KRT34 NLRP10 APOBEC3H SAMD11 SPOCD1 CCDC149 PLXND1 SLFN12L COL6A3 PADI3 ARMH1 CACNG8 SERPINA1 ANKRD30B PCDH17 ZFPM2 TSPAN7 MAPK13 FBLN1 DLEU7 ABCA12 P3H2 H4C8 GPR15 TRPC4 LCN2 CRHBP VN1R1 NDST3 H2BC8 HSD17B8 TBC1D3E ATP8A1 KRABD5 ZNF404 INTU MILR1 EPCAM CFAP20DC MYLK MISP FGFR3 SPTB OPCML NAALADL1 BFSP1 FYB1 RAMP1 CHODL QPRT TLR5 DLL1 MORN5 PDGFRA ADGRD1 DUOX2 BMPER SIPA1L2 FAM153A CELSR1 SEL1L3 TMEM200B PIK3IP1 OMG PADI2 SLC1A3 RGS9 NEURL3 TNFRSF14 IL32 DNAI7 HMGCS1 NRP2 PTPN20 TENT5B H2BC5 LDHD SAMSN1 PTCHD4 TMEM240 CREB3L1 LRRN4CL ARMC12 TVP23C-CDRT4 GATA2 BCO1 SLC34A3 MYOM3 TBX4 MTFR2 CCDC198 AMPD3 H3C10 PLEKHG4 EDA CLCN4 TAGLN3 KLRC2 APOBR KIF26B P2RY8 SORBS2 AHRR CDC20B RPS6KA2 SCNN1A GIP KLHDC7B COL1A1 SH2D3C EPHA3 EML1 PLAAT4 TMEM59L ADAMTS12 NREP PMEPA1 TDO2 TMTC1 ACOXL MED12L SYT14 JAKMIP2 EDIL3 CPA4 VAV3 XCR1 UNC80 KLHL41 MYLIP GPT NFAM1 ABI3BP UNC13A LZTFL1 CSDC2 BEGAIN SPATA12 ZG16B SSC5D EBI3 TNS3 MAN1C1 TNFRSF9 COL24A1 BMF CAPN3 PLXDC1 TEX36 GAREM2 TNFSF8 AK4 KANK1 PRR36 CYB561 LRRC66 C3AR1 SPDYE21 BMERB1 GREM1 BEND7 PSG7 PROM2 AKR1C3 PTGES IL6 ANGPT1 SARDH PLAT GRIN2A KLF14 ACP5 MMP19 GJB7 NR2E3 MC1R VWA7 PSG6 GNAT2 COL4A6 CXADR RGS4 MORN3 H2AC6 IL17RD RYR3 KRT79 NTN4 CLEC18B DAZ4 ENTPD8 TNFAIP2 KRT80 CFB SPTLC3 APOL1 KRT16 ASB2 PCBP3 ZNF391 TKTL1 SLC7A2 SYCE2 PIK3C2B
